Paper: PMC8453730
Source: Rummagene, which extracts columns of genes from supplementary tables. Genes are given as human symbols even where the study used another organism, and not in the table's order.

Column: STEM-39-1145.nxml--Unnamed_0
Caption: transcriptome is substantially induced by inflammatory cues derived from activated lymphocytes55, 56, 74 (Table **1**)  Chemokine expression in mouse and human culture adapted mesenchymal stromal cell (MSCs)NameaCC chemokinesCCL1CCL2CCL3CCL4CCL5CCL6CCL7CCL8CCL9/CCL10CCL11CCL12CCL13CCL14CCL15CCL16CCL17CCL18CCL19CCL20CCL21CCL22CCL23CCL24CCL25CCL26CCL27CCL28CXC chemokinesCXCL1CXCL2CXCL3CXCL4CXCL5CXCL6CXCL7CXCL8CXCL9CXCL10CXCL11CXCL12CXCL13CXCL14CXCL15CXCL16CXCL17C chemokinesXCL1XCL2CX3C chemokinesCX3CL1
Genes (43): CCL1, CCL11, CCL13, CCL14, CCL15, CCL16, CCL17, CCL18, CCL19, CCL2, CCL20, CCL21, CCL22, CCL23, CCL24, CCL25, CCL26, CCL27, CCL28, CCL3, CCL4, CCL5, CCL7, CCL8, CX3CL1, CXCL1, CXCL10, CXCL11, CXCL12, CXCL13, CXCL14, CXCL16, CXCL17, CXCL2, CXCL3, CXCL5, CXCL6, CXCL8, CXCL9, PF4, PPBP, XCL1, XCL2
